Paper: PMC10891244
Gene lists read by software from the paper's tables and supplementary files (Rummagene). Names were converted to human gene symbols, whatever the organism studied; row order is not kept.

Column: 13577_2023_1008_MOESM8_ESM.docx-0-Genes
Genes (11): CDKN2A, COMP, IL2, LPL, NKX2-1, PCNA, RUNX2, SNAI2, SNAI3, SOX9, TP53
